Source: Rummagene, which extracts columns of genes from supplementary tables. Genes are given as human symbols even where the study used another organism, and not in the table's order.

Genes (5): C9orf72, CHMP2B, GRN, MAPT, VCP
Column: ndt-10-297.nxml--Gene_symbol
Caption: pattern. To date, mutations in five genes have been identified which are displayed in **Table 3**  FTLD – genesC9orf72GRNMAPTCHMP2BVCP

Paper: PMC3928059
